Paper: PMC5608257
Gene lists read by software from the paper's tables and supplementary files (Rummagene). Names were converted to human gene symbols, whatever the organism studied; row order is not kept.

Column: NIHMS842420-supplement-Supp_Table_4.xlsx-Suppl_Table_4-Unnamed_1
Caption: median depths of coverage were 138× (range 125–150×, DCIS-1/IDC-1) and 203× (range 93–217×, DCIS-2/IDC-2) (**Supplementary Table 4**)
Genes (140): ABCA6, ABCD1, ACTN2, ADARB2, ADCY6, AK5, AKR7A2, APC, ARHGAP39, ARHGEF7, ARMCX5, ASPSCR1, CCDC106, CDCA5, CHD9, CHSY1, CLTCL1, COG5, COPS7A, CRELD2, CSTF1, CTRC, CTSZ, CYLD, CYP4F12, CYSLTR2, DAB1, DENND3, DHX37, DNAH6, DNAH7, DNMT3B, DOK5, EGFR, EHF, ENAM, F13B, FAT1, FBXO31, FER, FGFR2, FLNC, FRG1, GC, GGT6, GHSR, GRM5, GRM7, GSN, HBD, HEATR5A, HECTD4, HINFP, HMCN2, HSP90AB1, IL21R, ITGAM, KCNQ5, KRTAP4-1, KRTAP4-11, KRTAP4-12, LINS1, LRRC32, LTBP4, LYST, MAP2K4, MCM9, MIER1, MLXIPL, MTFP1, MUC4, MUC7, MYO3B, NBPF1, NBPF8, NDUFV1, NFIA, NOTCH2, NUP153, OBSCN, OR10W1, OR6T1, PCDHA8, PCNX3, PCSK5, PDE1B, PDIA3, PHF6, PMEL, POU6F2, PRB2, PRG2, PRSS1, PTPN22, PYGB, RAB27A, RABEP1, RANBP2, RELN, RLIM, RNF213, RUSC1, S1PR4, SCN7A, SCN9A, SLC12A5, SLC22A24, SLC25A41, SLC2A7, SLC60A2, SLC6A5, SP140, SPPL2B, SPTAN1, SULT2B1, SUV39H2, SYMPK, SYNPO2L, TDG, TEKT4, TENM4, TEPSIN, TERB1, THAP12, TLR10, TMEM108, TMEM131L, TNFRSF10C, TP53, TTLL7, USH2A, USO1, VARS1, YIF1A, YLPM1, ZDHHC15, ZNF106, ZNF20, ZNF875, ZSWIM2
